Gene lists read by software from the paper's tables and supplementary files (Rummagene). Names were converted to human gene symbols, whatever the organism studied; row order is not kept.

Genes (12): ACACA, CBS, CDON, CPT1A, DGAT1, FASN, GCLC, MTOR, MTR, PPARG, SCD, TBP
Column: 12967_2020_2288_MOESM4_ESM.docx-0-Additional_file_4_Primer_sequences_of_gene_expression_measured_by_qPCR
Caption: with Primer-BLAST software (NCBI, Bethesda, MD, US). Primer sequences are listed in Additional file **4**  Additional file 4. Primer sequences of gene expression measured by qPCR

Paper: PMC7065370
